Paper: PMC3229582
Gene lists read by software from the paper's tables and supplementary files (Rummagene). Names were converted to human gene symbols, whatever the organism studied; row order is not kept.

Column: pone.0028384.s005.doc-0-Gene_Symbol
Caption: **Table S1**  Genes differentially expressed in patient primary colon cancer specimens and its xenograft. (DOC)  Click here for additional data file
Genes (76): ODR4, HOXD1, SPATA6L, REG1A, MATN3, MYOT, KCTD4, HSPB6, ARHGAP31, FGL2, SLITRK6, LRATD1, GIMAP1, CAVIN4, DEPDC4, ZNF93, MLIP, GSG1, TLK1, SPP2, TRANK1, BOC, REG1B, OTUD4, LRP12, LCA5, MISO1, EXOC5, CST11, TMEM165, TRNT1, KRAS, GPR155, CBLB, PDE4B, PIGK, CLEC4A, ZKSCAN8, CAVIN2, GRIA2, BBLN, TMEM237, XYLT2, CBLN2, SYT9, L3MBTL1, PCDHB7, CLDN11, PM20D2, CLEC7A, COL13A1, ENPEP, OLFM4, COL12A1, CAPS2, FNIP1, THTPA, MOSMO, PAPLN, ANGPTL3, MR1, ZCCHC12, TAS2R9, KRT25, CNTN2, LUM, NCAM1, YWHAH, NIBAN1, IGHMBP2, POU6F1, LMOD3, NT5E, TMLHE, ZAR1, CATSPERE

Column: pone.0028384.s007.doc-0-Gene_Symbol
Caption: Table S1, S2, **S3**  Genes differentially expressed in patient colon cancer hepatic metastasis specimens and its xenograft. (DOC)  Click here for additional data file
Genes (74): AGBL5, DRP2, SLC39A9, SFXN5, ST6GALNAC3, KAT6B, HK2, SYT9, HOMER2, DMBT1, ANO4, GNS, CAPZA1, MCCC2, DNAI4, CLEC4M, CLEC4C, ACSL6, MAU2, HNRNPH1, ZNF688, MTMR7, POLR3G, GALNT13, DBF4B, KRAS, STOX2, BTG1, FCGR2A, CCDC171, MAGEB2, MORN5, CHD9, MBD2, NAV1, TRHDE, NKAIN2, B3GNT2, IGL, REG1A, AURKAIP1, FOXR2, FREM2, UBE2W, SALL3, STXBP4, KRT222, MROH2B, KRTAP19-1, CYBRD1, FETUB, REG1B, NKTR, HMGA2, CBX5, REG3A, IFI44, FBXO4, ZNF589, CLEC1A, NF1, DTYMK, CR1, CADPS, S100B, AVL9, ADAMTS5, TTC39A, FAM13C, TOP3B, ATXN3, ZMAT1, SCN11A, SPESP1

Column: pone.0028384.s006.doc-0-Gene_Symbol
Caption: Table S1, **S2**  Genes differentially expressed in patient colon cancer lymphatic metastasis specimens and its xenograft. (DOC)  Click here for additional data file
Genes (38): VTCN1, KCTD15, IGFBP5, PRKAR2B, KIF5A, ZNF114, HS3ST3B1, ESM1, ARL11, ERG, DTNA, CREB5, KRTAP4-2, C10orf90, CLTC, NRP1, MT1M, TCEANC2, MRPL39, RIMKLB, GUCA1C, DRC11, ASB4, TRIML2, GIT2, LSS, PRAC1, SDC3, TENT5B, CAPZA2, AGO4, ABCC4, ELK4, KRT6A, DDIT4L, FRY, CLDN11, ECM2
